Paper: PMC10225186
Gene lists read by software from the paper's tables and supplementary files (Rummagene). Names were converted to human gene symbols, whatever the organism studied; row order is not kept.

Column: CAM4-12-10385.nxml--Mutation_frequency
Caption: Table **2**  Mutation detected in FNA samplesBRAFNRASTERTHRASRETCCDC6 RETNCOA4 RETETV6 NTRK3TPM3 NTRK1
Genes (5): HRAS, BRAF, NRAS, RET, TERT

Column: CAM4-12-10385-s001.docx-0-Predicting_malignancy
Caption: and fold‐change were used for preliminarily feature selection, as shown in volcano plots (Figure **S1**)  Appendix S1  Click here for additional data file
Genes (10): BRAF, SLC34A2, FABP4, PROS1, CLDN16, DPP4, MT1F, CD36, LIPH, FN1

Column: CAM4-12-10385-s001.docx-0-Predicting_lymph_node_metastasis
Caption: and fold‐change were used for preliminarily feature selection, as shown in volcano plots (Figure **S1**)  Appendix S1  Click here for additional data file
Genes (10): MT1G, SLC24A5, SERGEF, BRAF, TENM1, MDK, NDUFC2, CFHR1, TIMP1, PPP2R2B
